Gene lists read by software from the paper's tables and supplementary files (Rummagene). Names were converted to human gene symbols, whatever the organism studied; row order is not kept.

Genes (37): CLCF1, PRKCG, GUCA1A, VDAC1, IFT88, SRR, CTSW, RORA, RET, NPC1, SPTBN4, SUMF1, PDE4DIP, DNAJC6, PEX11B, PROX1, FZD3, NECAB3, AQP4, EDARADD, TPBG, ZG16, LLGL1, CCDC88A, IFNAR2, RLBP1, POMK, ITGA8, WNT1, ZNF33A, MED12, OPRD1, WBP11, MRGPRX1, FAM20A, MBP, TGFB3
Column: NIHMS1537448-supplement-SI_dataset_2.xlsx-SI_Dataset_S2_MAGMA-neural-gene-Unnamed_234
Caption: of 698 manually curated gene sets with a neural theme (subdivided into eight categories) (**Supplementary Dataset 2**)

Genes (38): ZNF37A, TPM4, HMX3, ACY3, NPM1, TGM1, LMNA, RPL38, UNC5C, BNC2, CDH23, AAAS, CMPK2, OPRK1, LMNB2, PKDREJ, VDR, NEFL, RORA, WNT5A, AHDC1, TSC1, PSAP, MGP, MT3, HHAT, SH3GL3, MAPK8IP2, SIRT2, AXIN2, NAGS, SPTBN5, RAB3A, NRP2, ZP3, ABI1, GUCY2D, ITGB4
Column: NIHMS1537448-supplement-SI_dataset_2.xlsx-SI_Dataset_S2_MAGMA-neural-gene-Unnamed_235
Caption: of 698 manually curated gene sets with a neural theme (subdivided into eight categories) (**Supplementary Dataset 2**)

Genes (37): NETO1, LGI4, APAF1, NRP1, RD3, PYY, ZNF33B, VGF, ST8SIA2, DNER, OR2AG2, LMNB1, SRC, NME5, SIL1, CCT4, PLXNB2, RAF1, GOLT1B, AOC3, HTT, RYR3, CBLN2, CLTC, SLC39A4, THRA, NPY1R, WNT9A, IFT122, RXRG, OPRL1, FOXC2, TULP3, MTNR1A, YWHAZ, SMARCC2, GJC1
Column: NIHMS1537448-supplement-SI_dataset_2.xlsx-SI_Dataset_S2_MAGMA-neural-gene-Unnamed_236
Caption: of 698 manually curated gene sets with a neural theme (subdivided into eight categories) (**Supplementary Dataset 2**)

Genes (37): NEUROD2, ABCC9, SRGAP1, LMTK3, ZIC3, RASGRF1, ACACB, SALL1, MKKS, ARX, NPY2R, LMO4, TLR2, HR, CHRD, CHD7, KCNJ6, MTNR1B, OPRM1, RET, DNM1L, HDAC2, ATXN1, MAST2, TMPRSS3, SLC30A3, CADPS2, BARHL2, VLDLR, HIRA, LMX1A, EXOC1, OR2AG1, FKBP8, CAMK4, PTGER1, SYNGAP1
Column: NIHMS1537448-supplement-SI_dataset_2.xlsx-SI_Dataset_S2_MAGMA-neural-gene-Unnamed_237
Caption: of 698 manually curated gene sets with a neural theme (subdivided into eight categories) (**Supplementary Dataset 2**)

Genes (37): ARPC1A, SEMA3F, SRGAP2, NRP2, PRPF8, TWIST1, TLR5, IFT122, GALNT17, VANGL2, HNRNPF, NPTN, FOXP2, CASK, OXT, MYLK2, CCND1, SLC26A5, TRPV1, CCNA1, CNBP, NRDC, ITPR2, TRIM28, CACNG8, NEUROD4, MPZL3, RASGRF2, HEXA, BSN, PLA2G6, PTGS1, LMX1B, ATXN7, P2RX4, CBX8, NIPBL
Column: NIHMS1537448-supplement-SI_dataset_2.xlsx-SI_Dataset_S2_MAGMA-neural-gene-Unnamed_238
Caption: of 698 manually curated gene sets with a neural theme (subdivided into eight categories) (**Supplementary Dataset 2**)

Genes (37): SCN1A, SCYL1, OXTR, PCDH15, NR2C2, SS18L1, AK7, C15orf62, LAMTOR1, NF1, RIMS1, MYLK3, IGLON5, NRP1, ZNF239, COQ7, CAPRIN2, PHOX2B, SHH, KDM6A, BARX1, PRKRA, HEXB, LRP2, POMT1, PTGS2, ZIC2, CBX6, PARP1, PCGF2, LYN, SRGAP3, PRSS12, CDKN1A, LRTOMT, NTRK2, RPL7
Column: NIHMS1537448-supplement-SI_dataset_2.xlsx-SI_Dataset_S2_MAGMA-neural-gene-Unnamed_239
Caption: of 698 manually curated gene sets with a neural theme (subdivided into eight categories) (**Supplementary Dataset 2**)

Genes (37): PAK4, BAIAP3, DDR2, SIX3, NRG1, VAV2, ZNF485, PLXNA4, CHRD, RPS6KA1, NAPRT, WASF1, PDGFC, SLC17A7, LRP4, PARP2, NFASC, SCN8A, PHGDH, TMIE, LRP8, P2RX1, DSCAML1, NCSTN, ST8SIA2, TNFSF11, TUB, CLSPN, EDARADD, H3-5, ILDR2, FOLR3, OGDH, LYNX1, PTPN1, ZFAND5, ALDH1A2
Column: NIHMS1537448-supplement-SI_dataset_2.xlsx-SI_Dataset_S2_MAGMA-neural-gene-Unnamed_240
Caption: of 698 manually curated gene sets with a neural theme (subdivided into eight categories) (**Supplementary Dataset 2**)

Genes (37): UBB, PTPRD, ST8SIA4, DNM1L, MNX1, TP63, CASQ1, FUOM, B3GALT2, PAX8, LATS2, RNF103, UBE3B, TBATA, ISLR2, CITED2, RAB6A, GNPTAB, SCN9A, P2RX2, NFATC1, LRP6, INPP5E, NR4A2, TMEM41A, TRPA1, NLRP1, PALM2AKAP2, RPS6KA2, VCL, CXCL12, RELN, SKI, PSMD3, SGPL1, SERPINE1, PARP3
Column: NIHMS1537448-supplement-SI_dataset_2.xlsx-SI_Dataset_S2_MAGMA-neural-gene-Unnamed_241
Caption: of 698 manually curated gene sets with a neural theme (subdivided into eight categories) (**Supplementary Dataset 2**)

Genes (37): NEK8, TAX1BP1, ALX1, LRP5, SCT, KCNAB1, ALS2, TMEM72, HLX, PTS, TLN1, FAM20C, SLC17A1, PDE11A, KALRN, EEF1A1, UCP2, SLC1A2, P2RX3, NOS1, VEGFA, CAPZA2, WASF1, SCP2, OMP, CHRD, PKP2, FOXB1, SYT14, COA4, SH3TC2, AAK1, NFIB, AHSA1, RPS6KA3, DLC1, SP8
Column: NIHMS1537448-supplement-SI_dataset_2.xlsx-SI_Dataset_S2_MAGMA-neural-gene-Unnamed_242
Caption: of 698 manually curated gene sets with a neural theme (subdivided into eight categories) (**Supplementary Dataset 2**)

Genes (38): SLC4A4, KCNH1, ZMIZ1, HSPA2, PAAF1, WASL, XPR1, USP14, TREM2, OPA1, LPCAT1, NFYB, ADGRL3, ST8SIA4, LTBP1, RASSF4, DLST, ASPNAT, DISC1, VLDLR, RPS6KA6, USF2, PEX2, KALRN, H2BC5, KIF21A, NOX1, SEC24B, IFT88, TWSG1, HMBS, SHC1, SLC6A4, NEUROG2, PTF1A, PDE4B, P2RX4, DNAH10
Column: NIHMS1537448-supplement-SI_dataset_2.xlsx-SI_Dataset_S2_MAGMA-neural-gene-Unnamed_243
Caption: of 698 manually curated gene sets with a neural theme (subdivided into eight categories) (**Supplementary Dataset 2**)

Genes (38): CDH23, HSPB2, OPHN1, TMEM176B, HOXB13, WNT1, REG1B, RPL13, SLC1A3, DEPP1, PAK1, AXIN1, LRRTM1, RRAS, SMARCA1, VIPR2, SUMF1, AIFM1, TRIO, LTBP3, HMX2, OPA3, NPC1L1, ZMIZ1, DCLK1, CNTN1, KCNB2, PLPPR5, MYH11, NIPBL, P2RX5, HYAL2, PPFIA4, CCRL2, SCN2A, CAMK1, PDE6A, FZD3
Column: NIHMS1537448-supplement-SI_dataset_2.xlsx-SI_Dataset_S2_MAGMA-neural-gene-Unnamed_244
Caption: of 698 manually curated gene sets with a neural theme (subdivided into eight categories) (**Supplementary Dataset 2**)

Genes (38): DEAF1, SLC2A3, C1QL2, RSF1, ADGRG1, HPS3, B4GALT5, CERS2, P2RX6, TRPC1, VANGL2, ARID2, PDE6B, REN, HYOU1, OR13A1, SIX6, DCT, LRP1B, AGTPBP1, DNAJC5, ELP1, SKOR2, SLC17A7, NAPA, GLRA3, PPFIA2, SMARCC1, AXIN2, WFS1, NKPD1, FOXA2, SMOC1, NPY1R, MARCKS, OCLN, XRCC2, KCNQ4
Column: NIHMS1537448-supplement-SI_dataset_2.xlsx-SI_Dataset_S2_MAGMA-neural-gene-Unnamed_245
Caption: of 698 manually curated gene sets with a neural theme (subdivided into eight categories) (**Supplementary Dataset 2**)

Genes (37): PDE6C, DNAH11, SMAD1, OCLN, ALOX5, MRTFB, NDST3, SEMA4A, SLC6A1, SMPD1, NPY2R, SYN3, NOTCH1, CEND1, OTC, TLX2, KLC1, SLC18A2, TNFRSF11A, S1PR2, SBF2, PPFIA3, ARID3B, YY1, RLN1, KLHDC1, NME5, NXPH2, LRRN3, SCAF11, CYFIP2, GOT2, NARS2, SLC6A5, TRPC3, P2RX7, ZIC1
Column: NIHMS1537448-supplement-SI_dataset_2.xlsx-SI_Dataset_S2_MAGMA-neural-gene-Unnamed_246
Caption: of 698 manually curated gene sets with a neural theme (subdivided into eight categories) (**Supplementary Dataset 2**)

Genes (35): LMO4, CDC42BPB, TRPC4, MFRP, SLC38A1, MIB1, P2RY1, PEX11B, CKAP4, NPC1, UQCR11, PDE6D, OTX1, ZIC1, DOC2B, SLC18A3, PCLO, UCHL5, HOXA2, BRD2, ALMS1, SMAD2, LSM5, SPINT2, CHST2, EBF2, RPS6KA5, TENM4, CER1, NQO2, SLC6A2, CLASP1, NALCN, SNAP25, GPR17
Column: NIHMS1537448-supplement-SI_dataset_2.xlsx-SI_Dataset_S2_MAGMA-neural-gene-Unnamed_247
Caption: of 698 manually curated gene sets with a neural theme (subdivided into eight categories) (**Supplementary Dataset 2**)

Genes (36): EPM2A, OTX2, SLC6A3, KCNB1, EPHB6, LBX1, SMAD5, SYT5, SOD2, CD163L1, SCN1A, WDR19, QKI, EZR, LTBP2, TMPRSS3, DOC2A, HPCA, IL17RD, ESPN, NRG2, AKR1E2, ROBO1, P2RY10, LMTK3, CACNA2D2, FGF18, CASK, OR5P3, SLC1A1, ZIC2, HDAC7, NR4A1, PDE6G, LITAF, TRPC5
Column: NIHMS1537448-supplement-SI_dataset_2.xlsx-SI_Dataset_S2_MAGMA-neural-gene-Unnamed_248
Caption: of 698 manually curated gene sets with a neural theme (subdivided into eight categories) (**Supplementary Dataset 2**)

Genes (36): TRPC6, FDFT1, PDE6H, DGKE, ARHGEF6, ZIC3, LY6D, ADGRG1, RBP3, NUAK1, ANP32D, PTGES, DNAH17, DDI2, ALKBH1, DLL3, HYDIN, SLC1A2, PCSK6, SOX1, CHD4, P2RY11, SLC4A10, NSF, TKT, ALX1, PAPPA2, OVOL2, FASN, HOXB1, PRKRA, SLC6A9, OPA3, MAF, CD151, ADGRV1
Column: NIHMS1537448-supplement-SI_dataset_2.xlsx-SI_Dataset_S2_MAGMA-neural-gene-Unnamed_249
Caption: of 698 manually curated gene sets with a neural theme (subdivided into eight categories) (**Supplementary Dataset 2**)

Genes (35): TMEFF2, CHST3, TRPC7, SOX2, PDGFRB, PRDM16, MADD, NUDCD3, PLK4, LYLDT1, OPRD1, CNBP, CIRBP, SLC1A3, SLC8A2, POLR2L, SMARCA2, TNFSF11, SGPL1, PYGM, PAFAH1B1, SAFB, CYTIP, MC1R, HOXC10, GDF2, METTL14, AHI1, OTOF, NCOA3, NKX6-2, LAMB2, P2RY13, GDPD5, LYN
Column: NIHMS1537448-supplement-SI_dataset_2.xlsx-SI_Dataset_S2_MAGMA-neural-gene-Unnamed_250
Caption: of 698 manually curated gene sets with a neural theme (subdivided into eight categories) (**Supplementary Dataset 2**)

Genes (36): CNTNAP1, MICAL2, LUZP1, CCDC124, SYN1, PGR, DLX1, ACSL6, BCL11B, LAMB3, MECP2, NXT2, KISS1R, TRAF4, AKAP5, MAD1L1, SLC1A6, SOX3, PAH, ADCY6, OPRK1, SLC8A3, MAPK8IP1, TSPAN4, TYROBP, P2RY14, SALL1, BAZ1B, HOXD1, GDF10, CADPS, KLHL17, GJA10, TP63, NUP50, SEMA4C
Column: NIHMS1537448-supplement-SI_dataset_2.xlsx-SI_Dataset_S2_MAGMA-neural-gene-Unnamed_251
Caption: of 698 manually curated gene sets with a neural theme (subdivided into eight categories) (**Supplementary Dataset 2**)

Genes (33): PIK3C2B, ATP6V1F, TAGLN3, FIGN, SP4, DCAF4L2, P2RY2, LGR5, SCN2A, CCDC89, HPRT1, SLC1A7, ATCAY, MEF2C, NABP1, PML, MAEL, PAPSS2, SLC18A2, ROCK2, LRRC18, UNC5A, NCKAP1, RAPGEF2, MAGED1, PGAP1, TP53I13, CHRD, CACNB3, LRP8, DDX24, OPRL1, PRKN
Column: NIHMS1537448-supplement-SI_dataset_2.xlsx-SI_Dataset_S2_MAGMA-neural-gene-Unnamed_252
Caption: of 698 manually curated gene sets with a neural theme (subdivided into eight categories) (**Supplementary Dataset 2**)

Genes (35): MTSS1, RIMBP2, FUZ, SLC4A4, SH3RF3, OPRM1, AP2A1, ERCC6, PIK3C2G, PNPLA6, PLPP2, TBX18, SLC22A1, MAGI2, GRIN2A, TMEM9B, TMEM259, UNC5B, EPHA5, PI4K2A, OSBP2, SLC18A3, SYTL2, SCN7A, P2RY4, RND1, GTF2IRD1, CXCR4, S1PR4, MAP3K3, PAX2, SPP1, HES1, FXR2, CASK
Column: NIHMS1537448-supplement-SI_dataset_2.xlsx-SI_Dataset_S2_MAGMA-neural-gene-Unnamed_253
Caption: of 698 manually curated gene sets with a neural theme (subdivided into eight categories) (**Supplementary Dataset 2**)

Genes (36): POMGNT1, MACF1, VPS4A, SP6, KLF7, EHMT2, EPC1, MEN1, GIT2, SPTAN1, MANEA, RAB5B, PIP4K2C, CHAT, ITPKA, RP1L1, HSPG2, CHID1, ORM1, SLC22A2, NOG, NCOR2, BAG6, PAX3, CADPS2, HYAL2, OTUD7B, KMT2D, STOM, UNC5C, SMN1, P2RY6, SNCA, SCNN1A, NPEPPS, SYNGAP1
Column: NIHMS1537448-supplement-SI_dataset_2.xlsx-SI_Dataset_S2_MAGMA-neural-gene-Unnamed_254
Caption: of 698 manually curated gene sets with a neural theme (subdivided into eight categories) (**Supplementary Dataset 2**)

Genes (36): NAPA, PAIP1, TRAK2, RP1L1, P2RY8, C1QTNF5, ITGB1BP1, UNC5C, ID2, RNF175, CCM2, MEOX2, SCP2, STXBP3, ZEB2, PSMC4, VAC14, PAX6, MSMB, MPDZ, SNAP25, KSR1, TUBA1A, LMTK1, ORM2, NR4A3, CA2, PLAA, GABBR2, SLC32A1, HPCA, MRC2, UNC5D, TMED2, ASCL3, MAP4K5
Column: NIHMS1537448-supplement-SI_dataset_2.xlsx-SI_Dataset_S2_MAGMA-neural-gene-Unnamed_255
Caption: of 698 manually curated gene sets with a neural theme (subdivided into eight categories) (**Supplementary Dataset 2**)

Genes (36): HACL2, GLRA3, NCOA4, TNFRSF11A, VASP, SNPH, RAB3A, GRIN3B, TDP1, PARD3, MRC2, MAPK1, C1QTNF5, PCMT1, TAF1D, TNKS, GTF2IRD1, SNCA, TROAP, SCT, P2RX7, IFT88, MET, MIXL1, SLC38A1, LIAS, ATP5PD, GORASP2, PRKCB, ID4, CDK5R1, SYN1, TRAK1, PALM2AKAP2, TMPRSS13, TRIP11
Column: NIHMS1537448-supplement-SI_dataset_2.xlsx-SI_Dataset_S2_MAGMA-neural-gene-Unnamed_256
Caption: of 698 manually curated gene sets with a neural theme (subdivided into eight categories) (**Supplementary Dataset 2**)

Genes (36): TAL2, IRS2, SPR, TENT4A, PABPC1, DLG4, WDR1, PEX11B, MGAT2, DPYSL5, TMC1, SLC38A2, PRKG1, SHANK1, MX1, RAB2B, HAND2, PLG, ENPP2, CLOCK, PRKCD, KIF3A, MAPK6, BKGD, ANTXR1, MKKS, ANKRD11, SCTR, CDH18, SYNJ1, SPATS2, SLC25A39, VAV2, DNAJC6, NXNL1, IDS
Column: NIHMS1537448-supplement-SI_dataset_2.xlsx-SI_Dataset_S2_MAGMA-neural-gene-Unnamed_257
Caption: of 698 manually curated gene sets with a neural theme (subdivided into eight categories) (**Supplementary Dataset 2**)

Genes (35): CSTF2T, DDHD2, WASL, LIX1, PARP8, ITSN1, MCRS1, AXIN1, KITLG, MED12, HAPLN4, GTF2IRD1, SPTBN2, GRIN3B, SRCIN1, GJC2, PDPK1, PRKCE, PAK5, TMEM107, ZEB1, GLMN, BSN, SLC5A7, FAM76B, IDUA, SEC61G, PEX11B, CCL2, LRP1, MFN2, POMC, USH1G, NCOR1, FGF18
Column: NIHMS1537448-supplement-SI_dataset_2.xlsx-SI_Dataset_S2_MAGMA-neural-gene-Unnamed_258
Caption: of 698 manually curated gene sets with a neural theme (subdivided into eight categories) (**Supplementary Dataset 2**)

Genes (36): AP3D1, YWHAB, WASF1, ELAVL2, ALKBH1, MITF, PRKCG, FOXN4, LRP2, EXTL3, PCMTD1, SLC6A1, BLTP3B, SH2D3C, MASTL, AKT3, MEGF10, CELSR1, LOXHD1, PEG3, TDG, PRPF40B, SST, IGF1, FSTL1, UCN3, PAOX, DISP1, FTH1, VANGL2, ULK2, SYNGAP1, CCL3, PPY, RUNDC3B, AXIN2
Column: NIHMS1537448-supplement-SI_dataset_2.xlsx-SI_Dataset_S2_MAGMA-neural-gene-Unnamed_259
Caption: of 698 manually curated gene sets with a neural theme (subdivided into eight categories) (**Supplementary Dataset 2**)

Genes (34): SSTR1, EDARADD, MAT1A, DKK1, USH1G, USH1C, TDO2, SLC12A6, FZD9, SCYL1, FMNL3, KALRN, GPRC5B, IGF1R, TPK1, PRKCI, SLC6A11, HDAC4, DISP2, MAP3K11, PKDCC, PCK1, ACTR6, SCG5, PER2, PEX7, GPRIN3, CAPZA1, STRAP, GABRB2, EDIL3, SGPL1, PDCD6IP, NCAM2
Column: NIHMS1537448-supplement-SI_dataset_2.xlsx-SI_Dataset_S2_MAGMA-neural-gene-Unnamed_260
Caption: of 698 manually curated gene sets with a neural theme (subdivided into eight categories) (**Supplementary Dataset 2**)

Genes (34): KLHL1, MBD5, PEX13, CPLX2, SLC6A12, DNM2, USP14, FCGBP, CNIH1, NME5, G3BP1, BAZ1B, PCK2, KMT2A, DKK1, TERT, LRTOMT, OSR2, MAFB, TMBIM6, DEPDC4, PCOLCE, GRM5, WASF1, IGHMBP2, PDE10A, ACTN2, SIM1, PRKCZ, SSTR2, ARPC3, PRL, TUBAL3, SLN
Column: NIHMS1537448-supplement-SI_dataset_2.xlsx-SI_Dataset_S2_MAGMA-neural-gene-Unnamed_261
Caption: of 698 manually curated gene sets with a neural theme (subdivided into eight categories) (**Supplementary Dataset 2**)

Genes (34): STX1A, PSD2, PRKD1, DPP3, NET1, NR2F1, SLC6A13, IHH, PALLD, ATN1, CADM3, ME1, NXNL2, ALS2, TSHZ1, PDF, LHFPL5, PLXNC1, HAP1, ZNF480, CLEC12A, PAPSS2, MMP14, GNPAT, SIGMAR1, STIP1, NSA2, PDE4A, RACGAP1, SYNGR1, SLC4A2, PFDN1, PRLH, SLC32A1
Column: NIHMS1537448-supplement-SI_dataset_2.xlsx-SI_Dataset_S2_MAGMA-neural-gene-Unnamed_262
Caption: of 698 manually curated gene sets with a neural theme (subdivided into eight categories) (**Supplementary Dataset 2**)

Genes (35): GTPBP3, BCR, OLIG2, TGIF1, CALML5, PRKD3, IL6, CLEC1B, SPTBN4, PDGFRA, SLC5A2, ASIC1, CHST4, LZTR1, TMIE, STXBP1, NEURL1, PDS5A, PFDN5, ZMPSTE24, SLC6A3, TRPM6, SLC6A5, MED27, ATP1A1, CYS1, PRLHR, TEAD2, MMP16, ARPC2, LRRTM2, RGS14, RAD54L2, ATP5MF, TBX18
Column: NIHMS1537448-supplement-SI_dataset_2.xlsx-SI_Dataset_S2_MAGMA-neural-gene-Unnamed_263
Caption: of 698 manually curated gene sets with a neural theme (subdivided into eight categories) (**Supplementary Dataset 2**)

Genes (35): THRA, SNX13, PRLR, SLC6A1, VAMP2, PPFIA4, AKR1A1, MN1, SNAP25, NOG, PRSS8, NPHP4, INPP4A, IGF2BP1, PCDH15, PDZD2, PLEKHA4, SORBS3, ARHGEF10, PFN2, ELP1, PTTG1, SLC2A13, NEUROD4, GCH1, ATOH7, PCDHAC2, APC2, SMARCD1, MEF2C, LGI1, CLVS2, PGR, RAD52, GSC
Column: NIHMS1537448-supplement-SI_dataset_2.xlsx-SI_Dataset_S2_MAGMA-neural-gene-Unnamed_264
Caption: of 698 manually curated gene sets with a neural theme (subdivided into eight categories) (**Supplementary Dataset 2**)

Genes (35): IL6, ABCD3, NEUROG2, PRSS1, TPPP, MTG2, PEX3, PAK4, FERD3L, MNT, CYFIP1, CRLF1, STX10, SYN1, TTYH1, ABCB1, PTPN13, FLOT1, SLC6A9, GNPTAB, METTL21A, PHKG1, B3GNT2, LRP5, HTR2C, S1PR2, LMO4, ITGB1BP1, NPAS4, COX14, KLF2, TLR3, CALML3, INSM1, RDH10
Column: NIHMS1537448-supplement-SI_dataset_2.xlsx-SI_Dataset_S2_MAGMA-neural-gene-Unnamed_265
Caption: of 698 manually curated gene sets with a neural theme (subdivided into eight categories) (**Supplementary Dataset 2**)

Genes (35): NR2E1, CITED2, GABRQ, RAI1, LIMA1, CUX2, SYN2, CCDC66, PRSS2, PITX1, NPAS3, ZWINT, NRXN1, CDC7, SLC17A8, UNC5C, PHKG2, MSI1, IREB2, TLR7, SLC12A1, TRIP11, BASP1, MACF1, GPR50, NKX2-3, NOPCHAP1, TNRC18, NAPB, PTPN7, ARHGEF11, STX11, OLIG2, MFAP3, PFKFB4
Column: NIHMS1537448-supplement-SI_dataset_2.xlsx-SI_Dataset_S2_MAGMA-neural-gene-Unnamed_266
Caption: of 698 manually curated gene sets with a neural theme (subdivided into eight categories) (**Supplementary Dataset 2**)

Genes (34): SYT1, ATP8A1, JADE1, MGMT, PTF1A, ST18, PRSS3, PIP4K2B, RD3, CHL1, ANKRD16, PITX2, TACC3, GAD2, MSX1, ALDH1L2, STX12, APC2, CHRD, SLC14A1, TNF, RAPGEF3, SIL1, INTS10, ZNF32, CACNA2D2, DIP2B, ISL1, NRXN2, BMPER, HAND2, RBBP9, RPGRIP1L, FAM91A1
Column: NIHMS1537448-supplement-SI_dataset_2.xlsx-SI_Dataset_S2_MAGMA-neural-gene-Unnamed_267
Caption: of 698 manually curated gene sets with a neural theme (subdivided into eight categories) (**Supplementary Dataset 2**)

Genes (34): KLF4, RSPO2, PWWP2A, NUMB, AKR7A2, STX16, PMP2, PITX3, PHLDB2, NPTN, HAX1, SH3PXD2A, SYT5, POSTN, FBH1, PTAFR, REN, ITGB8, MSX2, APPL2, TSKS, ATF1, PTPRQ, OTOF, GJB6, GTF2IRD1, EBF2, SUMF1, PLAA, SLC34A1, KCNMA1, PAK4, NCSTN, TNR
Column: NIHMS1537448-supplement-SI_dataset_2.xlsx-SI_Dataset_S2_MAGMA-neural-gene-Unnamed_268
Caption: of 698 manually curated gene sets with a neural theme (subdivided into eight categories) (**Supplementary Dataset 2**)

Genes (34): JAG2, MYCN, ADNP, SLC18A2, HMX3, DMRT2, CPLX2, FREM2, IL15RA, ITM2B, CELSR1, RNPEP, ZNF445, CSRNP2, LYNX1, SLC26A5, TXNL1, ZBTB18, PLD1, ST3GAL6, FADS2, MED13, DAO, PKD1, PIK3R3, B4GALT2, NTRK2, SLC26A4, TOP2B, KRTAP9-3, TBX1, ATP6V0A1, STX1A, PTGDR
Column: NIHMS1537448-supplement-SI_dataset_2.xlsx-SI_Dataset_S2_MAGMA-neural-gene-Unnamed_269
Caption: of 698 manually curated gene sets with a neural theme (subdivided into eight categories) (**Supplementary Dataset 2**)

Genes (33): VPS35, FKRP, POU6F1, KCND2, PLD2, TBX10, PTGER1, SNRPN, NAPA, GRXCR1, RD3, PIP4K2C, PLAUR, RAB6B, HDAC4, SEMA3C, THY1, IPMK, SHMT2, PDE10A, DLL3, TP53BP2, PLPPR1, STX1B, PIP5K1C, GNRHR, MYH10, NTN1, ZFR, SVOP, HYOU1, HOMER1, RUNX1
Column: NIHMS1537448-supplement-SI_dataset_2.xlsx-SI_Dataset_S2_MAGMA-neural-gene-Unnamed_270
Caption: of 698 manually curated gene sets with a neural theme (subdivided into eight categories) (**Supplementary Dataset 2**)

Genes (33): BRCA2, MYO5A, CXCL13, KCNE1, CISD1, PITPNA, PPARGC1A, PFKP, MYO18A, TP73, ZNF407, LHX8, HAND2, DNAJC6, IPO13, STX2, SLC4A8, PTGER2, RAI1, ARHGEF6, MAFB, CACNA1B, BARHL2, UNG, GRIP1, ITPRID2, ARFGEF2, PPARA, FA2H, HESX1, S1PR2, TIMP2, PLXNA2
Column: NIHMS1537448-supplement-SI_dataset_2.xlsx-SI_Dataset_S2_MAGMA-neural-gene-Unnamed_271
Caption: of 698 manually curated gene sets with a neural theme (subdivided into eight categories) (**Supplementary Dataset 2**)

Genes (33): S1PR4, NTRK2, NAGLU, KCNJ6, SCN8A, ICAM5, PTGER3, LMO7, PITPNM2, RGS14, NRP2, RYBP, SLC39A12, ST14, CEP290, TSHZ1, EHD1, POLB, SLC26A5, STX3, ERC1, CISD2, RPS27A, CSAD, ATG5, TRIO, ARFGEF2, MMP24, ARHGEF15, PICK1, UBE2D1, PPARD, TOX3
Column: NIHMS1537448-supplement-SI_dataset_2.xlsx-SI_Dataset_S2_MAGMA-neural-gene-Unnamed_272
Caption: of 698 manually curated gene sets with a neural theme (subdivided into eight categories) (**Supplementary Dataset 2**)

Genes (32): HDAC9, MAPK8IP1, PREX2, STAT3, SCN1A, ZMPSTE24, PLA2G15, HES5, STX4, ALKBH1, GRID2, PRSS56, BICC1, PRKAA1, NELL1, GPR161, LBX1, SYT1, POU1F1, MMAB, CHST3, TNFRSF1A, SPTBN4, VAX1, FGF18, ACVR1B, KCNJ10, GLUD1, B3GNT2, RGR, DHRS4, PTGER4
Column: NIHMS1537448-supplement-SI_dataset_2.xlsx-SI_Dataset_S2_MAGMA-neural-gene-Unnamed_273
Caption: of 698 manually curated gene sets with a neural theme (subdivided into eight categories) (**Supplementary Dataset 2**)

Genes (32): PRKAA2, TNFRSF1B, ICMT, RAB33B, AKR1A1, WDR64, INA, CCR2, CPVL, SYT1, CHST2, GJB6, RALBP1, PLEKHB2, SCUBE1, NR4A1, KRAS, MAPK8IP1, TRAF3IP2, STX5, MVK, PTGFR, PSIP1, IL2RA, KCNMA1, CXCL14, POU3F1, NEK1, PLEKHA8, SCN3A, UBE3A, CDK5R1
Column: NIHMS1537448-supplement-SI_dataset_2.xlsx-SI_Dataset_S2_MAGMA-neural-gene-Unnamed_274
Caption: of 698 manually curated gene sets with a neural theme (subdivided into eight categories) (**Supplementary Dataset 2**)

Genes (31): SYNE1, KCNQ1, PHYHIPL, ATG101, UQCRC2, PPP1CC, LDB1, NF1, ATF7, DUSP15, DNA2, SCN8A, KLF2, POU3F2, COL18A1, HNF1A, PLEKHG3, STX6, R3HDM1, PRKD2, GTF2IRD1, TRPC3, PTGIR, CHST10, NKX6-2, EIF4H, NCKAP1, POFUT1, CPLX1, DKK1, ARPC5
Column: NIHMS1537448-supplement-SI_dataset_2.xlsx-SI_Dataset_S2_MAGMA-neural-gene-Unnamed_275
Caption: of 698 manually curated gene sets with a neural theme (subdivided into eight categories) (**Supplementary Dataset 2**)

Genes (31): SUZ12, CLU, SCN9A, FAM13C, NF2, AKAP5, CLOCK, PTH, CLIP2, BCL10, STX7, ACAD10, LRRC4C, CITED2, TRIOBP, TRPC5, SERPINB1, PDS5B, HRH3, PRP4K, ZIC4, RO60, EHD1, KRT5, KIF2A, GNAO1, POU3F3, TCF7L2, RYR2, ASTL, PLEKHO2
Column: NIHMS1537448-supplement-SI_dataset_2.xlsx-SI_Dataset_S2_MAGMA-neural-gene-Unnamed_276
Caption: of 698 manually curated gene sets with a neural theme (subdivided into eight categories) (**Supplementary Dataset 2**)

Genes (30): B4GAT1, BIRC6, ZEB1, KPNA1, POMK, CARTPT, HERC1, RBM17, SELL, CIT, SYNPO, FOXH1, STX8, FEZ1, NFIA, LAMP5, FXR2, TIMM17A, MYH9, PTH1R, PSEN1, TSC2, PMEPA1, POU4F1, KRT71, TACC3, SCRIB, WNT1, KIF5A, PLCB1
Column: NIHMS1537448-supplement-SI_dataset_2.xlsx-SI_Dataset_S2_MAGMA-neural-gene-Unnamed_277
Caption: of 698 manually curated gene sets with a neural theme (subdivided into eight categories) (**Supplementary Dataset 2**)

Genes (30): XRCC2, POSTN, TCF15, MBD4, KRT72, SATB2, LRRC31, PARK7, CCDC6, TYROBP, ACTB, EFHD2, MED1, SSBP3, PSEN2, STXBP1, GABBR2, ARSG, NCOR1, APOL5, ABHD2, SELP, ALDH2, NFE2L2, MYT1, KDM2B, PTH2R, POLR2C, KIRREL3, DIP2A
Column: NIHMS1537448-supplement-SI_dataset_2.xlsx-SI_Dataset_S2_MAGMA-neural-gene-Unnamed_278
Caption: of 698 manually curated gene sets with a neural theme (subdivided into eight categories) (**Supplementary Dataset 2**)

Genes (31): PPARGC1A, RIN1, IGSF9B, NR2F1, DMRT2, NFIB, SHH, NLRX1, PSENEN, PFKFB3, SHANK2, SYN1, PYY, PPP3CA, WASF1, RPGRIP1L, MAPKAPK5, UBE3A, LMNB2, SYNJ1, DOCK9, PLXNB2, HMGCR, CORO1A, KIT, SCN2B, XRCC4, KRT2, NCOR2, P2RX2, PRAF2
Column: NIHMS1537448-supplement-SI_dataset_2.xlsx-SI_Dataset_S2_MAGMA-neural-gene-Unnamed_279
Caption: of 698 manually curated gene sets with a neural theme (subdivided into eight categories) (**Supplementary Dataset 2**)

Genes (31): CDK1, ARHGEF7, RPH3A, ARHGEF9, UCHL1, TGFB1, PPFIA1, SIK3, DNER, KRT1, SIGMAR1, PALLD, DLL3, MSH5, BTAF1, DOC2A, PPT1, UNC13A, YARS1, FLRT3, SYN2, PSMD14, NFIC, CACNA1G, PLPPR4, YWHAE, SDC3, KLC1, PPARGC1B, RXFP1, RDH14
Column: NIHMS1537448-supplement-SI_dataset_2.xlsx-SI_Dataset_S2_MAGMA-neural-gene-Unnamed_280
Caption: of 698 manually curated gene sets with a neural theme (subdivided into eight categories) (**Supplementary Dataset 2**)

Genes (32): FKBP8, RHOBTB1, L1CAM, RAI1, RAB1B, UTRN, SPART, CNKSR2, DPYD, TGFB3, BRD4, CADPS2, PTGDR, ACP1, RXFP2, PRKAB1, ZIC2, MKLN1, NFIX, SYN3, LGI1, EFCAB5, BCLAF1, ARC, CUL3, SV2A, GNAO1, PPM1E, ZNF423, OAS1, KRT76, SIRT1
Column: NIHMS1537448-supplement-SI_dataset_2.xlsx-SI_Dataset_S2_MAGMA-neural-gene-Unnamed_281
Caption: of 698 manually curated gene sets with a neural theme (subdivided into eight categories) (**Supplementary Dataset 2**)

Genes (32): STARD9, CACNA1C, CNTN5, ESPL1, SLC23A1, PRL, ZIC3, KAT6B, BRD1, TGM1, NGFR, PTGDR2, TUFM, EHD1, VDAC1, ADGRL3, FOXP2, SYT1, LAMA2, KMT2E, TTBK2, CLASP2, DLG5, KIF1B, IQSEC1, OAS3, S1PR1, MYO5A, SLC15A1, PPP1CB, RTKN2, GNB2
Column: NIHMS1537448-supplement-SI_dataset_2.xlsx-SI_Dataset_S2_MAGMA-neural-gene-Unnamed_282
Caption: of 698 manually curated gene sets with a neural theme (subdivided into eight categories) (**Supplementary Dataset 2**)

Genes (32): PSD, NOG, LIMD1, OAS2, ASCL2, SYT2, MAPK8IP2, CNBP, SLC12A6, DMTF1, EGR2, S1PR2, MLLT1, CDH8, TXN2, BSN, THRA, PPP1R16B, MAP3K12, VDAC3, PRNP, NODAL, VAX1, LAMA4, SSBP3, PTGS2, PLXND1, CEP41, SLC1A1, MAPK8IP3, FKBP8, EMC4
Column: NIHMS1537448-supplement-SI_dataset_2.xlsx-SI_Dataset_S2_MAGMA-neural-gene-Unnamed_283
Caption: of 698 manually curated gene sets with a neural theme (subdivided into eight categories) (**Supplementary Dataset 2**)

Genes (32): CACNA2D2, HECTD1, PROP1, TLR2, CACNG2, RASD2, VDR, SLC1A2, TARBP2, GPM6A, RTTN, CDC42BPA, CUX2, MAPK8IP3, DBX1, NOS2, PTPN7, GNB1, CEP152, TPCN1, SLC30A3, PSIP1, PPP1R9A, CAD, S1PR3, SH2D3C, HCK, MMP16, UNC13B, ZNF77, LAMB2, PRKCQ
Column: NIHMS1537448-supplement-SI_dataset_2.xlsx-SI_Dataset_S2_MAGMA-neural-gene-Unnamed_284
Caption: of 698 manually curated gene sets with a neural theme (subdivided into eight categories) (**Supplementary Dataset 2**)

Genes (31): S1PR4, MAN2A2, TCP1, ADGRG1, NID1, ADGRA2, CNDP1, AK7, GFAP, SLC1A3, VAMP1, MOXD1, TLR5, RELN, NOTCH1, NIPBL, COX6A1, EFCAB6, JMJD6, MAP3K12, LAMC1, CHSY1, ZDHHC17, PPP6R2, GNB5, PTPRG, VGF, TSHZ1, NRBF2, BAIAP2, BACE1
Column: NIHMS1537448-supplement-SI_dataset_2.xlsx-SI_Dataset_S2_MAGMA-neural-gene-Unnamed_285
Caption: of 698 manually curated gene sets with a neural theme (subdivided into eight categories) (**Supplementary Dataset 2**)

Genes (30): SLITRK5, SLC6A2, LRP8, PSAP, NR2C2, MAOA, GPR158, OLIG2, S1PR5, C2CD3, DPCD, CRMP1, VLDLR, LHX2, TNFSF10, LDLR, REEP3, SYNE2, NUP210, DPYSL4, MSGN1, NEDD4, PIP5K1C, RAMP1, DKK1, DESI1, CBX5, EDARADD, MSH6, VAMP2
Column: NIHMS1537448-supplement-SI_dataset_2.xlsx-SI_Dataset_S2_MAGMA-neural-gene-Unnamed_286
Caption: of 698 manually curated gene sets with a neural theme (subdivided into eight categories) (**Supplementary Dataset 2**)

Genes (31): NHERF1, SCT, NPPC, TRIM3, KCNA6, KIF5B, GFRA1, TUBA1A, TUB, LEPR, MSRA, PDS5B, LACRT, GDF7, ZNF521, SLC6A3, ERC2, TENM4, CDCA7L, EIF4G1, RET, PSEN1, KAT6B, PIP5K1C, LRRTM3, TRPV1, RCAN2, DCTN1, PRADC1, SORBS2, TRIAP1
Column: NIHMS1537448-supplement-SI_dataset_2.xlsx-SI_Dataset_S2_MAGMA-neural-gene-Unnamed_287
Caption: of 698 manually curated gene sets with a neural theme (subdivided into eight categories) (**Supplementary Dataset 2**)

Genes (31): ANGPTL2, CXCR4, SLC6A4, KIF3B, NEUROD4, SOSTDC1, GABRA2, MTMR7, PAK6, SLC35D1, ZIC2, LGALS1, PTCH1, ANKRD17, OLIG3, DNAJC12, NPR2, HSPA9, SLC17A5, PLXNB2, ITGB8, GPHN, NR0B2, RGS14, CDH13, PRDM16, SCTR, TBC1D23, UBB, GATC, RIPK1
Column: NIHMS1537448-supplement-SI_dataset_2.xlsx-SI_Dataset_S2_MAGMA-neural-gene-Unnamed_288
Caption: of 698 manually curated gene sets with a neural theme (subdivided into eight categories) (**Supplementary Dataset 2**)

Genes (29): CAMKK2, KAT6B, LIF, PANX1, RPS6KA2, BEND6, SIRT1, P2RX4, NAA35, UCP2, LRP8, NPR3, SLC6A5, GSTM3, ZMPSTE24, ITGA6, SST, BAG6, GTF2IRD1, KCNH5, IFT54, PLCB1, FAM177B, DNALI1, TIPARP, PTEN, SARNP, PRKAA1, GSX2
Column: NIHMS1537448-supplement-SI_dataset_2.xlsx-SI_Dataset_S2_MAGMA-neural-gene-Unnamed_289
Caption: of 698 manually curated gene sets with a neural theme (subdivided into eight categories) (**Supplementary Dataset 2**)

Genes (31): EPM2A, BCL2L14, SATB2, USF2, GLT1D1, RPS25, PIK3R5, DISC1, YBX1, PTPN6, DVL1, RPS6KB1, NALCN, SEMA3A, SMAD3, NPHP3, UBA1, SNTG1, CSPG5, AP3M2, IFT172, PRKAB1, HERC4, SSTR1, PA2G4, ZNF516, LTN1, NR1D1, LIFR, RNF103, TBATA
Column: NIHMS1537448-supplement-SI_dataset_2.xlsx-SI_Dataset_S2_MAGMA-neural-gene-Unnamed_290
Caption: of 698 manually curated gene sets with a neural theme (subdivided into eight categories) (**Supplementary Dataset 2**)

Genes (30): PTPRC, PAICS, CNTNAP2, PCDH10, SP8, STK36, SPAG6, FZD3, SIPA1L2, CPLX2, PCSK1N, MYPN, MYL6B, FYN, PRKAR2B, KCNAB1, NLRP6, S100A4, SSTR1, PLXNB2, SSTR2, PTPN9, HPD, RPGRIP1L, LLGL1, ROR2, TMEM132D, VDR, HAX1, PHGDH
Column: NIHMS1537448-supplement-SI_dataset_2.xlsx-SI_Dataset_S2_MAGMA-neural-gene-Unnamed_291
Caption: of 698 manually curated gene sets with a neural theme (subdivided into eight categories) (**Supplementary Dataset 2**)

Genes (31): VIPR2, SIK3, CNTNAP2, AK5, ANKRD11, SSTR3, AGA, SMARCC2, SEC23B, DDR2, PDZD2, NAP1L1, RAPGEF2, SSTR2, PTPRA, SCHIP1, PBLD, COX4I1, PRR16, LRRC43, TRIB2, PSMC2, NR4A3, ST8SIA4, TBC1D28, FBXL5, SBK1, LMNA, CPLX1, PTF1A, KIF26A
Column: NIHMS1537448-supplement-SI_dataset_2.xlsx-SI_Dataset_S2_MAGMA-neural-gene-Unnamed_292
Caption: of 698 manually curated gene sets with a neural theme (subdivided into eight categories) (**Supplementary Dataset 2**)

Paper: PMC6778520 (part 12 of 22)
